Paper: PMC4482623 (part 12 of 41)
Source: Rummagene, which extracts columns of genes from supplementary tables. Genes are given as human symbols even where the study used another organism, and not in the table's order.

Column: pone.0130743.s008.xls-Top_20-Unnamed_12
Genes (1238): AARS1 ABCD3 ABCE1 ABCF1 ABCF2 ABCF3 ABLIM1 ACACA ACLY ACSL4 ACTB ACTBL2 ACTC1 ACTG1 ACTN1 ACTN4 ACTR10 ACTR1A ACTR2 ACTR3 ADNP AEBP2 AFDN AGK AGO2 AGPAT5 AGRN AHCTF1 AHI1 AHSA1 AIMP1 ALB ALDH18A1 ALYREF ANKFY1 ANLN ANP32B ANP32E ANXA5 ANXA7 AP1G1 AP1M1 AP2A1 AP2A2 AP2B1 AP2M1 AP2S1 AP3B1 AP3D1 APEX1 APRT AQR ARCN1 ARF3 ARF4 ARF6 ARHGAP1 ARHGDIA ARHGEF2 ARID1A ARL1 ARL2 ARL8B ARPC1B ARPC2 ARPC3 ARPC4 ARPC5 ARPC5L AS3MT ASCC3 ASNS ATAD2 ATAD3A ATIC ATP1A1 ATP2A2 ATP5F1A ATP5F1B ATP5F1C ATP5ME ATP5MF ATP5MG ATP5MK ATP5PO ATP6V0A1 ATP6V0C ATP6V0D1 ATP6V1C1 ATP6V1H ATXN10 BAG2 BAG6 BAX BAZ1A BAZ1B BCLAF1 BIRC6 BMI1 BMP2K BOLA2 BOP1 BPNT1 BRAF BRIX1 BUB3 BZW1 CACNB4 CACYBP CALM1 CAND1 CAND2 CAPN1 CAPN2 CAPN6 CAPNS1 CAPZA1 CAPZA2 CAPZB CARM1 CBLB CBR1 CBX3 CBX8 CCAR1 CCT2 CCT3 CCT4 CCT5 CCT6A CCT7 CCT8 CDC42BPB CDC42BPG CDC5L CDIPT CDK1 CDKN2A CEBPZ CEP290 CFL1 CFTR CGN CGNL1 CHCHD3 CHD4 CHD7 CHL1 CHMP1A CHMP2A CKAP4 CKB CLIC1 CLINT1 CLIP1 CLK3 CLTC CNDP2 CNN3 CNOT1 COL4A1 COL4A2 COLGALT1 COMMD3 COPA COPB1 COPB2 COPG1 COPS3 COPS8 COPZ1 CORO1B CORO1C COTL1 COX15 COX6C COXFA4 CPNE6 CPSF1 CPSF2 CPSF3 CPSF4 CPSF6 CRNKL1 CROCC CSDE1 CSE1L CSNK1E CSRP1 CSRP2 CTCF CTNNA1 CTNNB1 CTNND1 CTPS1 CTTN CTU1 CUBN CUL1 CUL2 CUL3 CUL4A CUL4B CUL7 CWC22 CYFIP1 DAB2 DAP3 DAPK1 DARS1 DBN1 DBT DCAF1 DCAF13 DCAKD DCTN1 DCTN5 DDB1 DDOST DDX1 DDX10 DDX17 DDX18 DDX19A DDX21 DDX24 DDX27 DDX39A DDX39B DDX3X DDX41 DDX42 DDX47 DDX5 DDX50 DDX51 DDX52 DDX54 DDX56 DDX6 DERL1 DERL2 DGKZ DHRS7B DHX15 DHX33 DHX36 DHX9 DIDO1 DIMT1 DIS3 DKC1 DLG4 DMRT2 DMXL1 DNAJA1 DNAJB11 DNAJC10 DNM1L DNM2 DNMT1 DNMT3A DNMT3B DNMT3L DOCK2 DRG2 DROSHA DSP DSTN DTYMK DUSP3 DYNC1H1 DYNLL1 EBNA1BP2 EED EEF1A1 EEF1A2 EEF1B2 EEF1D EEF1G EEF2 EFHD2 EFTUD2 EHD1 EHMT2 EIF2S1 EIF2S2 EIF3A EIF3B EIF3C EIF3D EIF3E EIF3F EIF3G EIF3H EIF3I EIF3K EIF3L EIF3M EIF4A1 EIF4A3 EIF4G1 EIF5A EIF5B EIF6 ELAVL1 ELOC ELP1 EMG1 ENO1 ENY2 EPN1 EPN2 EPRS1 EPS15L1 EPS8L2 ERCC3 ERH ERLIN2 ERMAP ESRRB ETF1 EXOC2 EXOSC10 EXOSC4 EZH1 EZH2 EZR FABP3 FAF1 FANCD2 FAR1 FARSA FARSB FASN FBL FBXO11 FBXO32 FBXO46 FCF1 FERMT2 FIZ1 FKBP10 FKBP1A FLII FLNA FLNB FLOT1 FLOT2 FMNL3 FN1 FOXP3 FRG1 FTO FTSJ3 FUS FXR1 FXR2 FYTTD1 GAK GALK1 GAPDH GAPVD1 GART GAS2L3 GATA4 GDI2 GEMIN7 GET3 GET4 GFPT1 GJA1 GLDC GLIPR2 GLMN GMFB GMPS GNAI2 GNB2 GNL1 GNL3 GNL3L GOLPH3 GPAM GPX4 GRIN1 GRN GSK3B GSN GSTP1 GTF3C1 GTPBP4 H1-2 H1-4 H2AC20 H2BC14 H3-4 HACD2 HADHA HCFC1 HCN3 HDAC1 HDAC2 HDLBP HEATR3 HELLS HERC2 HIGD1A HIP1 HK2 HNRNPA0 HNRNPA1 HNRNPA2B1 HNRNPA3 HNRNPC HNRNPD HNRNPF HNRNPH1 HNRNPH2 HNRNPK HNRNPL HNRNPLL HNRNPM HNRNPU HNRNPUL1 HNRNPUL2 HS1BP3 HSD17B11 HSD17B12 HSD17B4 HSP90AA1 HSP90AB1 HSP90B1 HSPA2 HSPA5 HSPA8 HSPA9 HSPD1 HSPG2 HSPH1 HTT HUWE1 HYOU1 IARS1 IGF2BP1 IGF2BP2 IK ILF2 ILF3 IMMT IMP3 IMP4 IMPA1 IMPDH2 INTS1 INTS3 INTS7 INTS8 INVS IPO4 IPO5 IPO7 IPO9 IQCB1 IQGAP1 ISG20L2 ITSN2 JARID2 KDM1A KDM2B KIF11 KIF17 KIF18B KIF20A KIF20B KIF2C KIF4A KIF5B KIFC1 KNTC1 KPNA1 KPNA2 KPNA4 KPNA6 KPNB1 KRR1 KRT1 KRT10 KRT18 KRT19 KRT8 L3MBTL2 LAMA1 LAMA5 LAMB1 LAMC1 LARS1 LAS1L LBR LGALS1 LGMN LIG1 LIG3 LIMA1 LIMCH1 LIMS1 LIN28A LIPC LMNA LMNB1 LPXN LRPAP1 LRPPRC LRRC40 LRRFIP2 LSM5 LSR LTN1 LUC7L LUC7L2 LUC7L3 LYPLA1 LZTS2 MACF1 MAD1L1 MAD2L1 MAGOH MAK16 MAN1A2 MAP2K1 MAP2K3 MAPK1 MAPK13 MARK2 MATR3 MBD3 MCM2 MCM3 MCM4 MCM5 MCM6 MCM7 MDGA1 MEN1 METAP2 METTL16 MGST3 MKS1 MMS19 MOGS MORC3 MOV10 MPRIP MRE11 MRPL11 MRPL12 MRPL15 MRPL2 MRPL22 MRPL23 MRPL28 MRPL41 MRPL43 MRPL47 MRPL49 MRPL58 MRPS21 MRPS22 MRPS26 MRPS27 MRPS7 MRPS9 MRTO4 MSH2 MSH3 MSH6 MT-ATP8 MT-CO2 MTA1 MTA2 MTA3 MTCH2 MTDH MTF2 MTHFD1 MTHFD1L MTREX MTTP MVP MYADM MYBBP1A MYCBP2 MYEF2 MYH10 MYH11 MYH9 MYL12B MYL3 MYL6 MYO18A MYO19 MYO1B MYO1C MYO1D MYO1E MYO1F MYO5B MYO6 MZT1 NAA15 NAA25 NAA40 NACC1 NANOG NAP1L1 NAPA NARS1 NAT10 NBR1 NCAPD2 NCAPD3 NCBP1 NCKAP1 NCOA5 NDC1 NDST4 NDUFA13 NDUFA6 NDUFA8 NDUFS1 NEDD4 NEK9 NEXN NFE2 NFKB2 NHP2 NIBAN2 NID1 NID2 NIFK NIP7 NIPBL NKRF NOC2L NOC3L NOC4L NOL10 NOL11 NOL6 NOM1 NONO NOP10 NOP14 NOP2 NOP56 NOP58 NPHP1 NPHP4 NPM1 NPM3 NRK NRM NSA2 NSD1 NSD2 NSF NSUN2 NSUN5 NUB1 NUCLEOLIN NUDT16L1 NUMB NUP107 NUP133 NUP155 NUP160 NUP188 NUP214 NUP85 NUP88 NUP93 NVL NXF1 NXN OAS3 OASL OBSCN OGT OLA1 ORC1 ORMDL1 OSTC OTUB1 P4HA1 P4HA2 PABPC1 PABPC4 PABPC5 PABPN1 PAICS PAK2 PALM2AKAP2 PALM3 PARP1 PBRM1 PCBP1 PCBP2 PCGF1 PCGF2 PCGF5 PCGF6 PCM1 PCNA PCNT PDCD11 PDCD6IP PDIA6 PDLIM1 PDLIM7 PDS5A PDS5B PDXDC1 PEG3 PES1 PEX1 PFKL PFN1 PGAM1 PGK1 PHB1 PHB2 PHC1 PHF5A PHGDH PICALM PIGQ PIGR PIK3C2A PIP4K2C PKM PKP4 PLCB1 PLEC PLEKHG3 PLOD1 PLOD2 PLOD3 PLS3 PLXNB2 PMVK PNN PNO1 PNPLA6 POGZ POLD1 POLR2A POLR2B POLR2H POU5F1 PPHLN1 PPIA PPIB PPM1F PPP1CA PPP1CB PPP1CC PPP1R7 PPP1R9B PPP2CB PPP2R1A PPP2R2A PPP2R5C PRDX1 PRDX2 PRDX4 PRKAA1 PRKAG1 PRKDC PRPF19 PRPF6 PRPF8 PRSS2 PRUNE1 PSAT1 PSMA5 PSMC1 PSMC2 PSMC4 PSMD1 PSMD11 PSMD12 PSMD2 PSMD3 PSMD4 PSMD5 PSMD6 PSMG2 PSPC1 PSPH PTBP1 PTCD3 PTGES3 PTK2B PTPN14 PUF60 PWP2 PXDN PYCR2 PZP RAB11B RAB18 RAB1B RAB2A RAB31 RAB3GAP1 RAB3GAP2 RAB3IL1 RAB5A RAB5C RAC1 RAC2 RACK1 RAD21 RAD23B RAD50 RAI14 RALY RAN RANBP2 RANGAP1 RAP1B RAP2B RARA RARS1 RBBP4 RBBP7 RBM14 RBM19 RBM28 RBM39 RBM5 RBM8A RBMXL1 RCL1 RFC1 RFC4 RFC5 RHEB RHEBL1 RHOC RHOT1 RHPN2 RING1 RNF10 RNF2 RNH1 RNPEP RNPS1 RPF2 RPGRIP1L RPL10 RPL10A RPL11 RPL12 RPL13 RPL13A RPL14 RPL15 RPL17 RPL18 RPL18A RPL19 RPL21 RPL22 RPL22L1 RPL23 RPL23A RPL24 RPL26 RPL27 RPL27A RPL28 RPL3 RPL30 RPL31 RPL32 RPL34 RPL35 RPL35A RPL36 RPL36A RPL36AL RPL37A RPL38 RPL39 RPL4 RPL5 RPL6 RPL7 RPL7A RPL8 RPL9 RPLP0 RPLP1 RPLP2 RPN1 RPN2 RPS10 RPS11 RPS12 RPS13 RPS14 RPS15A RPS16 RPS17 RPS18 RPS2 RPS20 RPS23 RPS24 RPS25 RPS26 RPS27 RPS27A RPS27L RPS3 RPS3A RPS4X RPS5 RPS6 RPS6KA1 RPS6KA4 RPS7 RPS8 RPS9 RPSA RRAS2 RRBP1 RRM1 RRP12 RRP15 RRP1B RRP7A RRP8 RRP9 RRS1 RUNX1 RUVBL1 RUVBL2 RYBP SAFB SAFB2 SALL4 SAMM50 SAR1B SART1 SCFD1 SCYL1 SEC11A SEC22B SEC23A SEC24A SEC31A SEC61A1 SERBP1 SERPINH1 SET SETX SF3A1 SF3B1 SF3B3 SFPQ SFTPD SFXN1 SGPL1 SH3BP4 SHROOM3 SIN3A SIPA1L1 SIRT2 SKP1 SLC16A1 SLC25A10 SLC25A11 SLC25A12 SLC25A13 SLC25A22 SLC25A3 SLC25A31 SLC25A4 SLC25A5 SLC2A1 SLC35G1 SLC75A1 SLTM SMAD2 SMAD3 SMAD4 SMARCA1 SMARCA2 SMARCA4 SMARCA5 SMARCAD1 SMARCC1 SMARCD1 SMC1A SMC2 SMC3 SMC4 SMC5 SMCHD1 SMPD4 SMU1 SMURF1 SNCA SND1 SNRPD1 SNRPD3 SNRPE SNRPF SNRPG SNU13 SNX12 SNX18 SNX2 SNX3 SNX6 SNX7 SNX8 SOAT1 SOD1 SON SOX2 SQSTM1 SRD5A3 SRP19 SRP68 SRP72 SRRM1 SRRT SRSF1 SRSF10 SRSF3 SRSF6 SRSF7 SSB SSR3 SSR4 SSRP1 STAG1 STAG2 STAT3 STK38 STK4 STOM STON2 STS STUB1 STXBP2 SUN1 SUN2 SUPT16H SUPT5H SUPT6H SURF4 SUZ12 SVIL SYMPK SYNCRIP SYNJ1 SZT2 TANC1 TARDBP TARS1 TARS2 TBC1D15 TBC1D17 TBC1D31 TBC1D9B TBCD TBK1 TBL3 TCF3 TCP1 TECR TENT2 TEX10 TFCP2L1 TFIP11 THADA THOC2 THOP1 THRAP3 TIMM17B TIMM23 TIMM50 TJP1 TJP2 TLN1 TMCO1 TMEM11 TMEM14C TMEM33 TMOD3 TMX2 TNPO1 TNPO3 TOM1 TOMM20 TOMM22 TOMM70 TOP1 TP53 TPI1 TPM1 TPM3 TPM4 TPT1 TRA2A TRA2B TRAF6 TRIM25 TRIM28 TRIM35 TRIM63 TRIM71 TRIO TRRAP TSEN15 TTC21B TTC27 TTLL12 TTN TUBA1A TUBA1B TUBA1C TUBB TUBB2B TUBB3 TUBB4B TUBG1 TUBGCP2 TUBGCP3 TUFM TWF2 TXN TXNDC5 TXNL1 U2AF1 U2AF2 UAP1L1 UBA1 UBA2 UBA52 UBA6 UBB UBC UBE2K UBE2M UBE2N UBE2Z UBE3C UBE4B UBQLN1 UBR4 UGGT1 UMPS UNC45A UNC45B UPF1 UQCR10 UQCRC2 UQCRQ URB1 USO1 USP10 USP14 USP21 USP48 USP5 USP9X UTP18 UTP20 UTP6 VAPA VARS1 VAT1 VCP VDAC1 VDAC2 VDAC3 VILL VIM VKORC1 VPS11 VPS13C VPS16 VPS18 VPS25 VPS29 VPS35 VPS39 VPS41 VPS53 WARS1 WDR1 WDR12 WDR18 WDR3 WDR43 WDR46 WTAP XAB2 XIRP2 XPNPEP1 XPO1 XPO4 XPO5 XPO7 XPOT XRCC1 XRN2 YBX1 YBX2 YBX3 YKT6 YLPM1 YWHAB YWHAE YWHAG YWHAZ ZBTB11 ZC3H11A ZC3HAV1 ZFP91 ZFR ZNG1A ZW10

Column: pone.0130743.s008.xls-Top_20-Unnamed_13
Genes (1278): ABCD1 ABCD3 ABHD5 ABI1 ABL1 ABRAXAS2 ABT1 ACTA1 ACTB ACTC1 ACTG1 ACTN1 ACTN2 ACTN4 ACTR1A ACVR1 ACVR1B ADCY5 AFDN AGAP2 AGO2 AGRN AHI1 AHNAK AHR AHSG AIFM1 AKAP12 AKAP8 AKT1 ALB ALDOA ALOX5 ALX4 ALYREF AMBRA1 AMOTL2 ANAPC5 ANAPC7 ANXA2 ANXA6 AP1B1 AP2A1 AP2A2 AP2B1 AP2M1 APC APEX1 APH1A APH1B APOE APP AR ARF3 ARF6 ARHGAP1 ARHGDIA ARHGDIB ARHGEF2 ARHGEF6 ARHGEF7 ARID1A ARL2 ARRB1 ASAP1 ASH2L ASIC2 ATAD3A ATF2 ATF4 ATF7IP ATM ATN1 ATP1A1 ATP2A2 ATP5F1A ATP5F1B ATP6V0A1 ATP6V0D2 ATR ATXN1 ATXN2 ATXN3 AURKA AURKB AVIL AXIN1 B2M B4GALT1 BAD BAG1 BAG6 BAP1 BARX1 BAX BCL10 BCL2 BCL2L1 BCL2L11 BCL6 BCLAF1 BCR BICDL1 BICDL2 BIRC3 BLNK BMAL1 BMI1 BMP1 BMP4 BMP7 BMPR1B BMPR2 BPTF BRCA1 BRCA2 BTRC BUB1 BUB1B BUD13 C1QBP CACNA1C CACNB4 CACYBP CADM3 CALM1 CALR CALU CAMK1 CAND2 CANX CAPN1 CAPZA1 CAPZA2 CAPZB CARM1 CASP3 CASP8 CATSPER1 CAV1 CAV3 CAVIN1 CBL CBLB CBX1 CBX3 CBX5 CCAR1 CCNB1 CCNB1IP1 CCND1 CCNE1 CCT2 CCT3 CCT5 CCT7 CD244 CD247 CD2AP CD40 CDC16 CDC20 CDC23 CDC27 CDC42 CDC5L CDC7 CDCA5 CDH1 CDH17 CDH2 CDH23 CDK1 CDK17 CDK2 CDK4 CDK6 CDKN1A CDKN1B CDKN1C CDKN2A CDX1 CDX2 CEBPA CEBPB CEBPD CELA1 CENPE CEP135 CEP152 CEP170 CEP290 CEP350 CEP55 CEP72 CEP76 CERS2 CETN2 CFL1 CFLAR CFTR CHCHD3 CHD4 CHD5 CHEK2 CHMP4B CHRDL2 CHUK CISH CITED4 CKAP5 CKM CLASP2 CLIP1 CLOCK CLP1 CLTC CLU CNOT1 CNOT3 CNOT7 COL1A1 COL4A1 COL5A1 COPA COPB2 COPS2 COPS5 COTL1 CPNE1 CPNE4 CPNE6 CREB1 CREBBP CRIPTO CRK CRKL CROCC CRY1 CRYAB CSE1L CSF1R CSF3R CSNK1A1 CSNK1E CSNK2A1 CSNK2B CTBP1 CTBP2 CTCF CTCFL CTNNA1 CTNNB1 CTNND1 CTTN CUBN CUL1 CUL2 CUL3 CUL4A CUL5 CXXC1 CYTH2 DAB1 DAB2 DAXX DBN1 DBNL DCC DCTN1 DCTN2 DDB1 DDX39B DDX4 DDX41 DDX5 DDX6 DDX60 DERL2 DGKZ DHX9 DIDO1 DLG1 DLG3 DLG4 DLL1 DLX1 DLX5 DMD DMRT2 DNAJA1 DNAJC2 DNAJC7 DNM1 DNM2 DNMT1 DNMT3A DOK1 DPYSL2 DPYSL5 DRG2 DTNBP1 DVL1 DVL2 DYNC1H1 DYNC1I1 DYNLL1 DYRK1A E2F1 EDAR EDC4 EDEM1 EED EEF1A1 EEF1A2 EEF1B2 EEF1G EEF2 EGFR EHD1 EHMT2 EID1 EIF2S1 EIF3A EIF3E EIF4A1 ELANE ELAVL1 ELN ELOA ELOB ELOC EMX1 EMX2 ENAH ENO1 EP300 EP400 EPC1 EPM2A EPS15 EPS15L1 ERBB2 ERCC3 ERCC6L ERCC8 ERH ESR1 ESRRA ESRRB ESRRG ETV6 EWSR1 EXOSC4 EYA1 EZH2 FANCC FANCD2 FASN FBXO32 FBXO45 FBXW7 FCER1G FCHO2 FERMT2 FEZ1 FGD1 FGF2 FGFBP1 FGFR1 FGFR2 FHL1 FHL2 FIZ1 FKBP1A FLNA FLNB FLNC FLOT1 FLT4 FMN1 FMNL3 FOS FOXP1 FOXP3 FUS FXYD3 FYB1 FYN FZD8 FZR1 GAB2 GABBR2 GAPDH GATA1 GATA3 GATA4 GATA6 GATAD2B GCN1 GDF11 GDF5 GET3 GFAP GGA1 GIT2 GJA1 GLI1 GLI2 GLI3 GLUD1 GMEB2 GMFB GMNN GNAI2 GNAI3 GNAO1 GNAQ GNAS GNB1 GNB2 GORASP1 GPBP1 GPS2 GRAP2 GRB2 GRIA2 GRID2 GRIK1 GRIK2 GRIN1 GRIN2B GRK2 GRN GRPEL2 GSK3A GSK3B GSN GSTP1 GTF2A1 GTF2B GTF2E1 GTF2H2 GTF3C1 GTF3C6 GTPBP4 GZMB H1-2 H1-4 H2AC20 H2AZ1 H3-3A H3C7 H4C16 HADHA HAUS1 HAUS4 HAUS8 HCFC1 HCK HDAC1 HDAC2 HDAC3 HDAC4 HDAC5 HDAC6 HESX1 HIF1A HIRA HMGA1 HMGA2 HNF1A HNRNPA0 HNRNPA2B1 HNRNPAB HNRNPC HNRNPD HNRNPF HNRNPH1 HNRNPH2 HNRNPK HNRNPU HOMER1 HOMER2 HOMER3 HOOK1 HOXA1 HOXA11 HOXA2 HOXA9 HOXB8 HOXD12 HPCAL1 HSP90AA1 HSP90AB1 HSP90B1 HSPA1B HSPA2 HSPA4 HSPA5 HSPA8 HSPA9 HSPB1 HSPD1 HSPH1 HTRA1 HTRA2 HTT HUWE1 HYOU1 ID2 ID3 IFT20 IFT46 IFT57 IFT88 IGBP1 IGF1R IGF2BP1 IGFBP7 IGHMBP2 IKBIP IKBKB IKBKG IL17RB IL1R1 IL1RAP IL6ST ILF2 ILK IMPACT INCENP INHBA INPP5D INSR INVS IQCB1 IQGAP1 IRAK1 IRF4 IRF7 IRF8 IRF9 IRS1 ISG15 ITCH ITGB1 ITK ITPR1 ITSN1 ITSN2 JAK1 JAK2 JARID2 JDP2 JUN JUNB JUP KAT2A KAT2B KAT5 KAT8 KCNA2 KCNAB2 KCNK1 KCTD5 KDM1A KDM2B KDR KEAP1 KHDRBS1 KIF1C KIF21B KIF23 KIF4A KIF5B KIT KL KLC1 KLF4 KLHL1 KPNA2 KPNB1 KRT1 KRT10 KRT8 KSR1 L3MBTL2 LAMA1 LAMB1 LAMC1 LASP1 LCK LDB1 LDB3 LEF1 LGALS3 LHX9 LIMK1 LIMS1 LIN54 LIN7C LIPC LMNA LOX LPXN LRP1B LRP5 LRP6 LRRC41 LRRFIP2 LRRK2 LTF LYN MAD2L1 MAD2L2 MAEL MAGED1 MAGI1 MAGI2 MAOA MAP1B MAP1LC3A MAP2K1 MAP2K3 MAP2K7 MAP3K2 MAP3K5 MAP3K7 MAPK1 MAPK13 MAPK14 MAPK3 MAPK8 MAPKAPK2 MARK2 MARK4 MATR3 MAX MBP MC4R MCL1 MCM6 MDM2 MECP2 MED16 MED21 MED30 MEF2C MELK MEN1 MET MIB1 MIS12 MITF MKS1 MLX MLXIPL MMS19 MPRIP MSL1 MSX1 MSX2 MTA1 MTA2 MTA3 MTF2 MTOR MUSK MYB MYBBP1A MYC MYD88 MYH10 MYH3 MYH9 MYO1C MYO5A MYO6 MYO7A MYOCD MYOD1 MYOG MZF1 NAA10 NAA15 NACA NACC1 NANOG NAP1L1 NAP1L2 NBR1 NCK2 NCOA3 NCOR1 NCOR2 NCSTN NDC80 NDE1 NDEL1 NDN NDUFA13 NDUFA9 NDUFS3 NEDD4 NEDD4L NEDD8 NEK2 NEK9 NEO1 NET1 NF1 NFATC4 NFE2 NFE2L2 NFKB1 NFKB2 NFKBIA NFKBIZ NGFR NHERF1 NID1 NID2 NKX2-1 NKX2-2 NOL10 NONO NOS1 NOTCH1 NOXO1 NPHP1 NPHP3 NPHP4 NPHS1 NPM1 NR0B1 NR0B2 NR1H3 NR3C1 NR4A1 NR5A1 NR6A1 NRAP NRF1 NRIP1 NRP1 NRXN1 NSD1 NSD2 NSUN2 NTN4 NUB1 NUCLEOLIN NUMB NUP107 NUP188 NUP214 NUP88 NUP98 NUTF2 NXF1 OBSCN OGT OLIG1 OOEP ORC1 OS9 OTUB1 OTX2 PABPC1 PAFAH1B1 PAK1 PALM PARD6A PARK7 PARP1 PATJ PAWR PAX3 PAX6 PBX1 PBX3 PBX4 PCBD1 PCBP1 PCBP2 PCDH15 PCM1 PCNA PCP2 PCTP PDCD6IP PDE4D PDE6D PDIA6 PDLIM5 PDLIM7 PDS5A PDX1 PER1 PER2 PFKM PFN1 PFN2 PHB2 PHC1 PHC2 PHF20 PI4KA PIAS1 PIAS2 PIK3C2A PIK3R1 PIN1 PKD1 PKM PKNOX1 PLCB1 PLCB3 PLCG1 PLEC PLEKHB1 PLEKHO1 PLK1 PLS3 PLXNA1 PMAIP1 PML PNPLA2 POC1B POF1B POGZ POLD3 POLE3 POLR2A POLR2B PORCN POU2F1 POU5F1 POU6F1 PPARG PPFIA2 PPIA PPL PPP1CA PPP1CB PPP1CC PPP1R10 PPP2CA PPP2CB PPP2R1A PPP3CA PPP5C PRDX1 PRKAA1 PRKACA PRKACB PRKAR1A PRKCA PRKCB PRKCD PRKCSH PRKCZ PRKDC PRKN PRMT1 PRMT5 PRNP PRPF40A PRPF8 PRSS1 PSEN1 PSMA1 PSMA2 PSMC3 PSMD1 PSMD2 PSMD3 PSMD4 PSPC1 PTBP1 PTGES3 PTK2B PTPN11 PTPN6 PUM2 PURA PXN PYGO1 RAB27A RAB2A RAB33B RAB3A RAB3B RAB5A RAB5C RAB6B RAB8A RAC1 RACGAP1 RACK1 RAD18 RAD21 RAD23B RAF1 RAG1 RAI14 RAN RANBP2 RANGAP1 RARA RARG RASSF1 RB1 RBBP4 RBBP7 RBCK1 RBM39 RBPJ RBPMS RBX1 RC3H1 RCN1 RCN2 RDX RELA REST RETREG2 RFLNA RFX2 RGL3 RGS18 RGS7BP RGS9 RHEB RHEBL1 RHOA RHPN2 RIC8B RIGI RIMS2 RIN1 RING1 RIPK1 RMI1 RNF115 RNF123 RNF128 RNF14 RNF2 RNF41 RNPS1 ROBO1 ROR2 RPGRIP1L RPH3AL RPL11 RPL28 RPL4 RPL6 RPLP0 RPS2 RPS27A RPS3 RPS3A RPS6KA5 RRAS2 RRP1B RRP9 RSBN1 RSPO2 RTN4 RUNX1 RUNX1T1 RUNX2 RUVBL1 RUVBL2 RWDD1 RXRA RXRG RYBP RYK SAFB SALL4 SAP18 SAP30 SBF2 SCYL1 SEC61A1 SERBP1 SERPINB12 SERTAD1 SET SF1 SF3A1 SF3B2 SFPQ SFRP1 SFRP2 SGCE SGF29 SGK1 SGO2 SH3KBP1 SHANK3 SHARPIN SHC1 SHCBP1 SHH SHPRH SIAH1 SIAH2 SIL1 SIN3A SIN3B SIRT1 SIRT2 SIX1 SIX3 SKIL SKOR1 SKP1 SLC25A12 SLC25A3 SLC25A4 SLC25A5 SLC34A1 SLC8A1 SLIT3 SMAD1 SMAD2 SMAD3 SMAD4 SMAD7 SMARCA2 SMARCA4 SMARCA5 SMARCB1 SMARCC1 SMARCD1 SMARCE1 SMC1A SMC3 SMC5 SMC6 SMURF1 SMURF2 SNAI1 SNAP25 SNCA SNTA1 SNTB2 SNU13 SNW1 SNX8 SOCS1 SOCS2 SOCS3 SOD1 SOS1 SOX10 SOX15 SOX2 SOX6 SOX8 SP1 SP2 SP7 SPAG5 SPART SPATA24 SPECC1 SPI1 SPICE1 SPOP SPRY2 SQSTM1 SRC SREBF2 SRF SRGAP3 SRR SRSF1 SSB SSBP1 SSBP2 SSBP3 SSBP4 STAG2 STAT1 STAT3 STAT5A STAU1 STK11 STK38 STK39 STN1 STUB1 STX1A STX4 STX7 STXBP1 STXBP2 SUFU SUMO1 SUMO2 SUN1 SUPT5H SUPT6H SUZ12 SYCP1 SYCP2 SYK SYNGAP1 SYP TACC2 TADA3 TAL1 TARDBP TBK1 TBP TBX1 TBX21 TCERG1 TCF3 TCF4 TCP1 TEK TET1 TFAP2A TFCP2L1 TGFB1 TGFBR1 TGFBR2 THBS1 THRAP3 THY1 TIAM1 TIMELESS TIRAP TJP2 TLE1 TLE4 TLE6 TLN1 TLR4 TLX3 TMF1 TMOD3 TMSB4X TNF TNFAIP3 TNFRSF1A TOP2B TOP3A TOPORS TOR1A TOX3 TP53 TPD52 TPM1 TPP1 TPR TPX2 TRAF2 TRAF3 TRAF3IP2 TRAF4 TRAF6 TRIM11 TRIM27 TRIM28 TRIM3 TRIM32 TRIM35 TRIM63 TRIM67 TRIM69 TRIM71 TRPS1 TRPV5 TSC1 TSG101 TSNAX TTC21B TTLL12 TTN TUBA1A TUBA1B TUBA4A TUBB TUBB2A TUBB2B TUBB3 TUBB4B TUBG1 TUBGCP3 TXN TYK2 TYRO3 TYROBP UACA UBA1 UBB UBC UBE2E3 UBE2F UBE2G2 UBE2I UBE2K UBE2L3 UBE2N UBE4B UBQLN1 UBTF UCHL1 UHRF1 UIMC1 USH1C USO1 USP14 USP21 USP42 USP5 USP8 VAMP2 VANGL2 VAPA VAPB VAV1 VCP VDAC1 VDAC3 VEGFA VIM VPS11 VPS16 VPS18 VPS35 WAS WBP11 WDR5 WNT1 WNT11 WNT3A WNT4 WNT5A WNT7A WNT9A WSB1 WWP2 WWTR1 XIAP XPO1 XPO5 YAP1 YBX1 YES1 YKT6 YWHAB YWHAE YWHAG YWHAQ YWHAZ YY1 ZAP70 ZBTB16 ZDHHC13 ZFP42 ZFR ZHX2 ZIC2 ZMYM2 ZNF219 ZNF292 ZNRF3 ZW10 ZWINT

Column: pone.0130743.s008.xls-Top_20-Unnamed_14
Genes (1287): AARS1 ABCD3 ABCE1 ABCF1 ABCF2 ABCF3 ABLIM1 ACACA ACLY ACSL4 ACTB ACTBL2 ACTC1 ACTG1 ACTN1 ACTN4 ACTR10 ACTR1A ACTR2 ACTR3 ADD1 ADNP AEBP2 AFDN AGK AGO2 AGRN AHCTF1 AHSA1 AKT1 ALB ALDH18A1 ALYREF ANKFY1 ANLN ANP32B ANXA2 ANXA5 ANXA7 AP1B1 AP1G1 AP1M1 AP2A1 AP2A2 AP2B1 AP2M1 AP2S1 AP3B1 AP3D1 APC APEX1 APP APPL1 APRT AQR AR ARCN1 ARF3 ARF4 ARF6 ARHGAP1 ARHGDIA ARHGEF6 ARID1A ARL1 ARL2 ARL8B ARPC1B ARPC2 ARPC3 ARPC4 ARPC5 ARPC5L AS3MT ASCC3 ASH2L ASNS ATAD2 ATAD3A ATIC ATM ATP1A1 ATP2A2 ATP5F1A ATP5F1B ATP5F1C ATP5MF ATP5MK ATP5PO ATP6V0A1 ATP6V0C ATP6V0D1 ATP6V1C1 ATP6V1H ATXN10 ATXN2 ATXN3 AURKA AXIN1 BAG2 BAG6 BAX BAZ1A BAZ1B BCL2 BCL2L11 BCLAF1 BCR BID BIRC6 BMAL1 BMI1 BMPR1B BOLA2 BOP1 BPNT1 BPTF BRAF BRIX1 BUB3 CACNB4 CACYBP CALM1 CAMK1 CAMK2D CAND1 CAND2 CAPN1 CAPN2 CAPNS1 CAPZA1 CAPZA2 CAPZB CARM1 CASP3 CBL CBLB CBR1 CBX3 CBX8 CCAR1 CCNB1 CCND1 CCNE1 CCNG1 CCT2 CCT3 CCT4 CCT5 CCT6A CCT7 CCT8 CD2AP CDC42BPB CDC5L CDH1 CDH2 CDIPT CDK1 CDK4 CDKN1A CDKN1B CDKN2A CEBPA CEBPB CEBPZ CEP290 CFL1 CFTR CGN CHCHD3 CHD4 CHD7 CHMP1A CHMP2A CISH CKAP5 CKB CLINT1 CLIP1 CLK3 CLTC CNDP2 CNN3 CNOT1 COL4A1 COLGALT1 COMMD3 COPA COPB1 COPB2 COPG1 COPS3 COPS8 COPZ1 CORO1C COTL1 COX15 COX6C COXFA4 CPNE6 CPSF1 CPSF2 CPSF3 CPSF4 CPSF6 CREBBP CRK CRKL CRNKL1 CROCC CRY1 CSE1L CSF1R CSNK1A1 CSNK1E CSNK2A1 CSRP1 CTCF CTNNA1 CTNNB1 CTNND1 CTPS1 CTTN CTU1 CUBN CUL1 CUL2 CUL3 CUL4A CUL4B CUL7 CWC22 CYFIP1 CYLD DAB1 DAB2 DAPK1 DARS1 DBN1 DBT DCAF1 DCAF13 DCAKD DCTN1 DCTN5 DDB1 DDOST DDX1 DDX10 DDX17 DDX18 DDX19A DDX21 DDX24 DDX27 DDX39A DDX39B DDX3X DDX41 DDX42 DDX47 DDX5 DDX51 DDX52 DDX54 DDX56 DDX6 DERL1 DERL2 DHX15 DHX36 DHX9 DIDO1 DIMT1 DIS3 DKC1 DLG1 DLG3 DLG4 DMAP1 DMXL1 DNAJA1 DNAJB11 DNAJC10 DNM1L DNM2 DNMT1 DNMT3A DNMT3B DNMT3L DPF2 DRG2 DROSHA DSP DTYMK DUSP1 DUSP3 DVL1 DYNC1H1 DYNLL1 E2F1 EBNA1BP2 EED EEF1A1 EEF1A2 EEF1B2 EEF1G EEF2 EFHD2 EFTUD2 EGFR EHD1 EHMT2 EIF2S1 EIF3A EIF3B EIF3C EIF3D EIF3E EIF3F EIF3G EIF3H EIF3I EIF3K EIF3L EIF3M EIF4A1 EIF4A3 EIF4EBP1 EIF4G1 EIF5A EIF5B EIF6 ELAVL1 ELOC ELP1 EMG1 ENO1 ENY2 EP300 EP400 EPN1 EPN2 EPRS1 EPS15L1 ERCC3 ERH ERLIN2 ESR1 ESRRB ETF1 EWSR1 EXOC2 EXOSC10 EXOSC4 EZH1 EZH2 EZR FABP3 FAF1 FANCD2 FAR1 FARSA FARSB FASN FBL FBXO11 FBXO32 FCF1 FCHO2 FERMT2 FIZ1 FKBP1A FLII FLNA FLNB FLOT1 FLOT2 FMNL3 FN1 FOS FOXP3 FRG1 FTSJ3 FUS FXR1 FXR2 FYN FYTTD1 GAK GALK1 GAPDH GAPVD1 GART GAS2L3 GATA4 GATA6 GATAD2A GDI2 GET3 GET4 GFAP GFPT1 GIT2 GJA1 GLDC GLI2 GLIPR2 GLMN GMFB GMPS GNAI2 GNB1 GNB2 GNL1 GNL3 GOLPH3 GPAM GRB2 GRIN1 GRIN2A GRIN2B GRK2 GRN GSC GSK3B GSN GSTP1 GTF2E1 GTF3C1 GTPBP4 H1-2 H1-4 H2AC20 H3-4 HACD2 HADHA HAUS4 HCFC1 HDAC1 HDAC2 HDAC3 HDAC6 HDLBP HEATR3 HELLS HERC2 HIP1 HK2 HNRNPA0 HNRNPA1 HNRNPA2B1 HNRNPA3 HNRNPAB HNRNPC HNRNPD HNRNPF HNRNPH1 HNRNPH2 HNRNPK HNRNPL HNRNPLL HNRNPM HNRNPU HNRNPUL2 HS1BP3 HSD17B12 HSD17B4 HSP90AA1 HSP90AB1 HSP90B1 HSPA1B HSPA2 HSPA4 HSPA5 HSPA8 HSPA9 HSPB1 HSPD1 HSPG2 HSPH1 HTT HUWE1 HYOU1 IARS1 IGF2BP1 IGF2BP2 IK IKBKG ILF2 ILF3 ILK IMMT IMP3 IMP4 IMPA1 IMPDH2 INPP5D INTS1 INTS3 INTS7 INTS8 INVS IPO4 IPO5 IPO7 IPO9 IQCB1 IQGAP1 IRAK1 IRF7 IRS1 ISG20L2 ITPR1 ITSN1 ITSN2 JAK2 JARID2 JUN KDM1A KDM2B KEAP1 KIF11 KIF20A KIF20B KIF2C KIF4A KIF5B KIFC1 KIT KLF4 KNTC1 KPNA1 KPNA2 KPNA4 KPNA6 KPNB1 KRR1 KRT1 KRT10 KRT8 L3MBTL2 LAMA1 LAMA5 LAMB1 LAMC1 LARS1 LAS1L LBR LGALS1 LGMN LIG1 LIG3 LIMA1 LIMCH1 LIMS1 LIN28A LMNA LMNB1 LRPAP1 LRPPRC LRRC40 LRRFIP2 LRRK2 LSM5 LSR LTN1 LUC7L LZTS2 MACF1 MAD1L1 MAD2L1 MAGOH MAK16 MAN1A2 MAP2K1 MAP2K3 MAPK1 MAPK13 MAPT MARK2 MATR3 MAX MBD3 MBP MCM2 MCM3 MCM4 MCM5 MCM6 MCM7 MDM2 MDM4 MELK MEN1 METAP2 METTL16 MGST3 MITF MMS19 MOGS MORC3 MOV10 MPRIP MRE11 MRTO4 MSH2 MSH3 MSH6 MSX2 MT-CO2 MTA1 MTA2 MTA3 MTCH2 MTF2 MTHFD1 MTHFD1L MTREX MTTP MVP MYBBP1A MYCBP2 MYD88 MYEF2 MYH10 MYH11 MYH9 MYL12B MYL3 MYL6 MYO18A MYO1C MYO1D MYO1E MYO5B MYO6 MYOD1 MYOG MZT1 NAA15 NAA25 NAA40 NACA NACC1 NANOG NAP1L1 NAPA NAT10 NBR1 NCAPD2 NCAPD3 NCBP1 NCKAP1 NCOA3 NCOA5 NCOR1 NCSTN NDFIP1 NDN NDUFA13 NDUFA6 NDUFA8 NDUFS1 NEDD4 NEK9 NEURL2 NEXN NF1 NFATC1 NFE2 NFE2L2 NFKB2 NFKBIA NGLY1 NHP2 NID1 NID2 NIFK NIP7 NIPBL NKRF NOC2L NOC3L NOC4L NOL10 NOL11 NOL6 NOM1 NONO NOP10 NOP14 NOP2 NOP56 NOP58 NOTCH1 NPHP1 NPHP4 NPLOC4 NPM1 NPM3 NR0B1 NR3C1 NR3C2 NRM NSA2 NSD1 NSD2 NSF NSUN2 NSUN5 NUB1 NUCLEOLIN NUMB NUP107 NUP133 NUP155 NUP160 NUP188 NUP214 NUP85 NUP88 NUP93 NVL NXF1 NXN OBSCN OGT OLA1 ORC1 OSTC OTUB1 P4HA1 P4HA2 PABPC1 PABPN1 PAICS PAK2 PARD6A PARP1 PAX3 PAX6 PBRM1 PCBP1 PCBP2 PCGF1 PCGF2 PCGF5 PCGF6 PCM1 PCNA PCNT PCYT1A PDCD11 PDCD6IP PDE4D PDIA6 PDLIM7 PDS5A PDS5B PDXDC1 PER1 PER2 PES1 PEX1 PFKL PFN1 PGAM1 PGK1 PHB1 PHB2 PHC1 PHF20 PHF5A PHGDH PICALM PIGQ PIGR PIK3C2A PIK3R1 PKD2 PKM PKP4 PLCB1 PLEC PLK1 PLOD1 PLOD2 PLOD3 PLS3 PML PMVK PNN PNO1 PNPLA6 POGZ POLD1 POLR2A POLR2B POLR2H POU5F1 PPARG PPIA PPIB PPM1F PPP1CA PPP1CB PPP1CC PPP1R7 PPP1R9B PPP2CA PPP2CB PPP2R1A PPP2R2A PPP2R5C PRDX1 PRDX2 PRDX4 PRKAA1 PRKACB PRKAG1 PRKDC PRKN PRNP PRPF19 PRPF6 PRPF8 PRUNE1 PSAT1 PSMA1 PSMA2 PSMA5 PSMB5 PSMC1 PSMC2 PSMC4 PSMD1 PSMD11 PSMD12 PSMD2 PSMD3 PSMD4 PSMD5 PSMD6 PSMG2 PSPC1 PSPH PTBP1 PTEN PTGES3 PTK2 PTK2B PUF60 PURA PWP2 PXDN PYCR2 PZP RAB11B RAB18 RAB2A RAB3GAP1 RAB3GAP2 RAB3IL1 RAB5A RAB5C RAC1 RACK1 RAD21 RAD23B RAD50 RAI14 RALY RAN RANBP2 RANGAP1 RAP1B RAP2A RARA RARS1 RB1 RBBP4 RBBP5 RBBP7 RBM14 RBM19 RBM28 RBM39 RBM5 RBM8A RBMXL1 RCL1 RELA RFC4 RFC5 RHEB RHEBL1 RHOA RHOT1 RHPN2 RIN1 RING1 RNF10 RNF111 RNF123 RNF2 RNPS1 RPF2 RPGRIP1L RPL10 RPL10A RPL11 RPL12 RPL13 RPL13A RPL14 RPL15 RPL17 RPL18 RPL18A RPL19 RPL21 RPL22 RPL23 RPL23A RPL24 RPL27 RPL27A RPL28 RPL3 RPL30 RPL31 RPL32 RPL35A RPL37A RPL38 RPL39 RPL4 RPL5 RPL6 RPL7 RPL7A RPL8 RPL9 RPLP0 RPLP1 RPLP2 RPN1 RPN2 RPS10 RPS11 RPS12 RPS13 RPS14 RPS15A RPS16 RPS18 RPS2 RPS20 RPS23 RPS24 RPS25 RPS26 RPS27 RPS27A RPS27L RPS3 RPS3A RPS4X RPS5 RPS6 RPS6KA1 RPS7 RPS8 RPS9 RPSA RRAS2 RRM1 RRP12 RRP15 RRP1B RRP7A RRP8 RRP9 RRS1 RTN4 RUNX1 RUNX2 RUVBL1 RUVBL2 RYBP SAFB SALL4 SAMM50 SAR1B SART1 SCFD1 SCNN1B SCNN1G SCYL1 SEC11A SEC22B SEC23A SEC24A SEC31A SEC61A1 SERPINH1 SET SETX SF1 SF3A1 SF3B1 SF3B3 SFPQ SGPL1 SGTA SH3GL2 SH3KBP1 SHC1 SHROOM3 SIN3A SIPA1L1 SIRT1 SIRT2 SKP1 SLC1A2 SLC25A10 SLC25A11 SLC25A12 SLC25A13 SLC25A22 SLC25A3 SLC25A4 SLC25A5 SLC2A1 SLC75A1 SLTM SMAD2 SMAD3 SMAD4 SMARCA1 SMARCA2 SMARCA4 SMARCA5 SMARCAD1 SMARCB1 SMARCC1 SMARCD1 SMARCE1 SMC1A SMC2 SMC3 SMC4 SMC5 SMCHD1 SMPD4 SMU1 SMURF1 SNAP25 SNCA SND1 SNRPD1 SNRPD3 SNRPE SNRPF SNRPG SNU13 SNX12 SNX2 SNX3 SNX6 SNX8 SOAT1 SOCS1 SOD1 SOX2 SP1 SQSTM1 SRC SRD5A3 SRP68 SRRT SRSF1 SRSF10 SRSF3 SSB SSR3 SSR4 SSRP1 STAG1 STAG2 STAT1 STAT3 STAT5A STK11 STK38 STK4 STOM STUB1 STX1A STXBP2 SUMO1 SUMO2 SUN1 SUN2 SUPT16H SUPT5H SUPT6H SURF4 SUZ12 SVIL SYK SYMPK SYNCRIP SYNJ1 SZT2 TARDBP TARS1 TBC1D15 TBC1D17 TBCD TBK1 TBL3 TCF3 TCP1 TECR TENT2 TEX10 TFAP2A TFCP2L1 TFIP11 TGFBR1 THADA THOC2 THOP1 THRAP3 TIMM17B TIMM50 TJP1 TJP2 TLN1 TLR4 TMCO1 TMEM11 TMEM14C TMEM33 TMOD3 TNFAIP3 TNK2 TNPO1 TNPO3 TOMM20 TOMM22 TOMM70 TOP1 TOP2A TP53 TPI1 TPM1 TPM3 TPR TPT1 TRA2B TRAF2 TRAF6 TRIM25 TRIM28 TRIM35 TRIM63 TRIM71 TRIO TRRAP TSEN15 TSG101 TTC21B TTC27 TTLL12 TTN TUBA1A TUBA1B TUBA1C TUBA4A TUBB TUBB2B TUBB4B TUBG1 TUBGCP2 TUBGCP3 TUFM TWF2 TXN TXNDC5 TXNL1 U2AF1 U2AF2 UBA1 UBA2 UBB UBC UBE2I UBE2K UBE2M UBE2N UBE2Z UBE3C UBE4B UBQLN1 UBR4 UBTF UCHL1 UFD1 UGGT1 UMPS UNC45A UNC45B UPF1 UQCR10 UQCRC2 UQCRQ URB1 USO1 USP10 USP14 USP2 USP21 USP48 USP5 USP8 USP9X UTP18 UTP20 UTP6 VAPA VARS1 VAT1 VCP VDAC1 VDAC2 VDAC3 VIM VPS11 VPS13C VPS16 VPS18 VPS25 VPS29 VPS35 VPS39 VPS41 VPS53 WARS1 WAS WDR1 WDR12 WDR18 WDR3 WDR43 WDR46 WTAP WWP2 WWTR1 XAB2 XPNPEP1 XPO1 XPO4 XPO5 XPO7 XPOT XRCC1 XRN2 YAP1 YBX1 YKT6 YLPM1 YWHAB YWHAE YWHAG YWHAZ YY1 ZC3H11A ZFP42 ZFP91 ZFR ZMYM2 ZNG1A ZW10
